Paper: PMC2703978
Gene lists read by software from the paper's tables and supplementary files (Rummagene). Names were converted to human gene symbols, whatever the organism studied; row order is not kept.

Column: gkp427.nxml--Gene
Caption: disease genes representing five diseases (Bipolar Disorder, Cardiomyopathy, Celiac Disease, Crohns Disease and Obesity; **Table 2**)  Results of the 20 genetic disease prioritizations using ToppGene and ToppNetKLF12RORBRORAALDH1A1AK3L1MYBPC3SH2B3CCR3IL18R1RGS1TAGAPIL12AMST1NKX2-3IRGMNLRP3IL12BSTAT3PTPN2MC4RMean
Genes (19): NKX2-3, TAGAP, RGS1, MST1, CCR3, RORB, MYBPC3, IL18R1, RORA, MC4R, PTPN2, STAT3, ALDH1A1, SH2B3, IL12A, IL12B, KLF12, NLRP3, IRGM
